Paper: PMC11997327
Source: Rummagene, which extracts columns of genes from supplementary tables. Genes are given as human symbols even where the study used another organism, and not in the table's order.

Column: main.nxml-Table_1-Gene_name
Genes (13): COL1A2, FMOD, TNMD, COL1A1, CPZ, LOXL2, COL11A1, TPM2, AQP4, SEMA3F, MYH7B, PI15, COL12A1

Column: main.nxml-Table_2-Gene_name
Genes (16): SBK2, UCHL1, MYH11, GGCT, COL11A1, GAS6, RGCC, MYH7B, PI15, TNMD, COL19A1, ELN, AQP4, ATOH8, GDNF, FMOD

Column: main.nxml-Table_3-Unnamed_0
Genes (11): GPC2, FDPS, OAZ1, PARP3, FDFT1, TK2, ALDH7A1, HSPB2, MMAB, RGCC, DHCR24

Column: main.nxml-Table_5-Gene_name
Genes (13): ALDH7A1, KMT2C, GCDH, KMT2A, SETD2, SETDB2, KMT2D, EHHADH, SETD3, DOT1L, NSD1, PLOD1, SETDB1
